Paper: PMC10701603
Gene lists read by software from the paper's tables and supplementary files (Rummagene). Names were converted to human gene symbols, whatever the organism studied; row order is not kept.

Column: EMMM-15-e17737-s001.xlsx-genes_listGR-Expanded_View_Table_2_List_of_genes_in_the_GR_activity_signature
Caption: selected those genes that were identified in a minimal overlap of three models (Fig **EV2**)  Table EV2  Click here for additional data file
Genes (251): A4GALT, AASS, ABCA6, ABHD2, ABLIM3, ABTB3, ACSL1, ADORA3, AHNAK, AKAP13, ALCAM, ALOX15B, ALOX5AP, ANGPTL4, ANKRD1, ANPEP, ANXA8, AOC3, AOX1, APOD, APOL1, APOL2, AQP3, ARHGAP24, ARL4D, ARRDC2, ATOH8, ATP10A, B3GNT5, BCL2L11, BCL6, BEST1, BIRC3, BTG1, C5AR1, CA2, CACNA2D3, CALD1, CAV1, CCDC69, CCN1, CCN2, CCN5, CCNA1, CD163, CD53, CD69, CD72, CDC42EP3, CEBPD, CES2, CFLAR, CHPT1, CIDEC, CLEC4E, CMKLR2, COBLL1, CPM, CREB3L2, CRISPLD2, CRY2, CRYAB, CSGALNACT1, CXCR4, DAAM2, DCLK1, DCN, DDIT4, DISP2, DNAJB4, DUSP1, EFHD1, ELMO1, EMP1, EPB41L4A, EPS8, EPSTI1, ERN1, ERRFI1, ETNK2, FAM43A, FBXL16, FCER1G, FGD4, FKBP5, FLVCR2, FOS, FOXO1, FOXO3, FPR1, FRMD3, FSTL3, FZD4, GADD45A, GADD45B, GAS1, GFOD1, GGT5, GLUL, GNAO1, GRAMD4, GSN, HAL, HIF3A, HIPK2, IFI44L, IFNGR1, IL1R1, IL20RB, IL6R, INHA, IRAG1, IRAK3, IRS2, ITGA10, ITGA5, KCNIP3, KCNJ2, KCNMA1, KDR, KIAA0513, KLF15, KLF7, KLF9, KLHL24, KLHL29, KLHL30, KLHL4, LDLRAD3, LOX, MAOA, MAP2, MAP3K5, MAP3K6, MARVELD1, MFGE8, MRO, MT1E, MT1X, MT2A, NAV2, NDRG1, NEBL, NEXN, NFIA, NFIL3, NFKBIA, NNMT, NPR3, NRCAM, NUDT16, OGFRL1, OLAH, OLFML2A, OMD, OPN3, OTULINL, P2RY12, P4HA3, PDK4, PDZD2, PER1, PER2, PGM2L1, PHC2, PID1, PIK3IP1, PIK3R1, PLAT, PLCL1, PLXNA2, PPM1L, PPP1R16B, PRDM1, PRKAR2B, PRODH, PTGDS, PTGER2, PTGER4, PTK2B, RAPGEF5, RASSF4, RBMS3, RCAN1, RGS2, RHOB, RHOBTB2, RHOBTB3, RNF150, RPS6KA2, RRAD, SEC14L2, SERPINE1, SESN1, SFRP5, SFTPD, SGK1, SH3TC1, SHC1, SLA, SLC16A12, SLC22A5, SLC31A2, SLC38A4, SLC39A14, SLC45A1, SLC7A2, SLCO2A1, SMAP2, SNAI2, SORBS2, SPRY1, ST3GAL1, STAG3, STARD13, STEAP4, STOM, SUSD2, SYBU, SYN3, SYTL3, TDRD9, TENT5B, TFEB, TFPI, TGFBR1, TGM1, TGM4, THBS1, TIPARP, TIPE3, TLR2, TMEM100, TMEM43, TMEM63C, TMT1A, TNFAIP3, TNFSF8, TSC22D3, TSPAN18, TSPYL2, TXNIP, UNC5B, USP2, USP53, VGLL3, VSTM2L, ZBTB16, ZFP36, ZHX3, ZNF831
